Paper: PMC5031438 (part 1 of 2)
Source: Rummagene, which extracts columns of genes from supplementary tables. Genes are given as human symbols even where the study used another organism, and not in the table's order.

Column: pone.0161946.s003.xlsx-Filtered_Gene_List-14-Unnamed_1
Caption: MAA groups which may underlie the persistent and transient natures of host infection, respectively. **S1**  The complete list of Bayesian z-scored genes with associated q-values for all time points.Complete listing of all Bayesian z-scored genes with variance smoothing and outlier removal for MAP infected host. Bayesian Z-score (filtered at |zscore| ≥ 1.96 with variance smoothing, outlier removal, and false discovery rate < = 0.5(XLSX)  Click here for additional data file
Genes (65): PRDX5 UBE2L6 ALMS1 CTXN1 OPN1SW BCO2 DCAF8 ERP44 RTP4 IL4R TMEM236 SLC5A3 RBMS2 SLAMF7 MYH14 SLC26A6 LDAF1 CXCR5 PLCB4 RASL11A RHOF FGL2 COXFA4L2 INPP4A METTL16 MAN2A1 HEYL C5 CFD TNC SPINK4 ALAS2 SLC39A13 ATG4A YBX1 RIPK1 RALGPS1 TCAP ESPN SPAG7 ESR2 S100A9 GATD1 NCF1 PRELID1 ICAM1 CUL7 FLT3 PELO GRAP2 HMGCL MGP ATP10B CREB3L3 LIMS2 AP1M2 C2 TDRD7 NFATC4 TRIM38 IFNAR2 MYL3 GSTK1 SETD5 TAF9B

Column: pone.0161946.s003.xlsx-Filtered_Gene_List-14-Unnamed_6
Genes (44): WDR48 BCL3 TIMM17B FZD2 PPP6R2 CIST1 HEY1 SLC38A12 CHRNE MRPL28 MBNL2 PTPN6 UBD TRAF2 IARS2 CTNND2 PFKL GLCCI1 IER3 DBN1 DDX23 TMPRSS4 EML5 RBM39 HMGCR ITGB7 TNFRSF11A DTNB LYZ INO80 POU5F1 SPINK1 TRMT1 RELB RFX5 NAALADL1 ITGA2B STK16 ARGLU1 SNRNP70 REPIN1 LSM1 LMO2 COLEC12

Column: pone.0161946.s003.xlsx-Filtered_Gene_List-14-Unnamed_11
Genes (30): ASIC1 RPE65 CSNK2A2 KRT14 SREK1IP1 DEPTOR ARL14EP DPYSL5 SCG2 SOBP PIP4K2B SYNCRIP ATIC NFASC STXBP3 SEC61B SENP2 AMPH ARL6IP1 EIF5A ZNF576 SOX2 NAA38 SLC1A2 DPYSL2 LRP4 TNFRSF11A MRTFA KLF3 GRHPR

Column: pone.0161946.s003.xlsx-Filtered_Gene_List-14-Unnamed_16
Genes (11): DDX41 KIRREL3 CTXN1 CCL8 S100A9 IL6 SIX2 RILPL1 GJB2 RPL27A NRXN3

Column: pone.0161946.s003.xlsx-Filtered_Gene_List-14-Unnamed_21
Genes (139): LDOC1 ID1 NRXN3 PEG3 WDR17 APOC3 PLXNA3 TPD52L1 NID1 CNTN1 TMEM161B EHF TSPAN14 CALM1 MRPL15 GGA2 GJA9 GGH UBD DLC1 STMN2 PRSS23 AIF1L NNAT SRGN ACOT7 DNASE1L3 HOXA6 SLC1A4 MLLT11 DNAJC15 STX2 THBS2 MAP1B PLAU ITGB6 GPC3 IMPA2 SPINK1 POLR2C SOSTDC1 FAM107A DRD1 ETV5 STX1A RILPL1 CTSS DOCK6 ADAMTSL4 BACE1 DAG1 NECAP1 GAS7 GUCY1A1 CNN3 GCA IFT46 TIFA MYBPC1 PDK4 MAP7 BDH1 TP53BP2 SLC7A9 KCTD21 VSX1 GJB2 TM4SF1 FABP3 S100A2 PRSS16 AKIP1 MRPL17 ERC1 SLC17A7 EXO1 STATH CXCL11 ANXA2 CPE FAM161A CHRNE HSD3B1 LHCGR ACE2 PNO1 TMEM182 DYNC1LI2 HHIP SUB1 PHLDA1 CA13 RNF185 APLP2 MBP LAMB1 HEXIM2 HPGD ERRFI1 ADGRG1 ANK3 JAG1 FSTL3 PPL SFN IGFBP3 S100A9 TRIM37 CD109 ANKMY2 PHC2 SPECC1L CRYAB ITGAM NFASC SLC25A36 SLC1A2 ZC4H2 TYR AGR2 GGT7 CYP27C1 GSTA4 ANXA8L1 KCNK1 CCN2 WIPI1 MGP ACVR2A CX3CL1 APLN NCAN SERPINE3 ST3GAL5 MPEG1 CA6 FABP4 ARHGEF6 CAMKK2

Column: pone.0161946.s003.xlsx-Filtered_Gene_List-14-Unnamed_26
Genes (23): IGFBP3 TVP23B SEC24D SULT1B1 AIF1 ETV5 STK17A TEP1 NRXN3 KRT14 CDKL5 P2RY1 ACE2 VASH1 ABCG2 LARS2 FSTL3 PIGR CNTN1 CFHR3 KLF3 SPINK1 RAB25

Column: pone.0161946.s015.xlsx-arcFileMAP_MAA_TLR-Unnamed_2
Caption: of MAA infection, however it could be independent of Th1 type cytokine induction [31]. **S13 Table**  Toll-like Receptor Pathway Bayesian Model Interrogation Results of Gene-to-Gene Relationships and Mechanistic Genes.(A) Interrogation results found in common between the MAP and MAA conditions. (B) Interrogation results found unique to the MAP condition. (C) Interrogation results found unique to the MAA condition.(XLSX)  Click here for additional data file
Genes (21): TLR9 MAP2K4 MAP2K2 NFKB1 NFKBIA MAPK10 MAP3K8 IRF3 MYD88 TLR3 CD14 IFNAR2 MAPK3 IRF7 JUN MAP2K6 MAP2K7 MAPK12 STAT1 FOS RELA

Column: pone.0161946.s015.xlsx-arcFileMAP_MAA_TLR-Unnamed_4
Genes (24): CD86 CXCL8 JUN CXCL10 IL12B MAPK9 IL1B IL12A FOS IL6 IFNB1 TICAM1 NFKB1 MAPK8 MAPK14 TNF MAP2K2 TLR4 FADD CXCL9 MYD88 CXCL11 MAP2K1 STAT1

Column: pone.0161946.s007.xlsx-Pathway_Gene_Bayesian_Scores-3-S5_Table_Mechanistic_genes_for_all_pathways_in_MAP_infected_host_condition
Caption: analysis by not taking into consideration any network structure relationships. For the pathway analysis, **S5**  List of all mechanistic genes (DBGGA |zscore| ≥ 2.24) found for all pathways for the MAP infected host condition.(XLSX)  Click here for additional data file
Genes (1136): GSTK1 LPL RAP1B RPL13A STAT3 MTMR2 POLE3 PIGP CYP26B1 PDSS1 UBA1 REXO2 DDB1 CAMK2D SRRM1 RAC3 NAT10 DAXX GRK2 ALCAM CISH LPCAT1 PIAS1 SNCAIP SNRPB2 ATP5MC3 RAB7A CTNNA1 NDUFA13 BCL2L1 FABP3 RPS6KA6 GTF2I MAPK9 UPP1 RDX POLR1D MVB12A TSHR ABCC9 CXCR5 ALDH6A1 CLTB TFPI MAD2L1 SMG7 ATP5PF RPLP0 APOA2 LIMK1 AACS ADH6 CDC6 TRIM37 TBL1XR1 DVL3 NUDT5 CDK2 IDH3A RPS26 TGFBR1 MYH14 EFNA1 RPS6KA3 ERBB4 PSMF1 ACP6 ADCY1 CACNB2 PIP4K2A IL4R HYAL2 YWHAE TUBA1A CTPS2 PIK3CA IL12B COX6B2 CNGA3 MDM4 TLR9 COX7C ARHGEF12 RPS13 ATG4A NEDD4L ACAT1 ATP1A2 COX5B PSPH IL10RB STX6 ITGB3 CSTF2 AP1S2 GIT1 PIK3R1 CD55 RPS2 MYD88 PLA2R1 MYL6 IL2 C4A IL7 PRIM2 NR1D1 RALBP1 MCM2 BLNK IDH1 PGM3 DHRS4 RPS6KB1 DDX6 ATP6V1H KMT5A APBB1 TACR2 CAMK2A MME RALA VDAC1 F8 RPS5 NUDT9 PSMA7 ANGPT1 NHERF2 IRF3 ALDOB UBXN6 ABCC5 CNOT7 NR3C2 PIGH SEMA3F PRKCZ DLG1 LLGL1 PAFAH1B3 RPS3A COX7A2 ITGB5 RPS11 IL17RB LCK ZBTB17 PDIA6 PRKG1 ARAP2 CNR1 MMACHC RELB RBMX UBE2M THBS3 UBE2N NGF BEST2 ATP5PO ECI1 IL1A NECTIN4 PPP2R5B PPARA GSTA5 SUMO1 PCK1 NNT JAM3 SLIT2 ARPC2 DERL1 GOSR1 TP53 CYP11A1 ISYNA1 RPS6KA4 MEF2C HNRNPA1L2 ENOPH1 RAD23B ATP5PB PPP2R1A PDE1B PPP1CB BRK1 EBP PARD3 PIGQ HNRNPC GP5 EIF3H POFUT2 A2M LSS FAU SLC24A1 S100G ATP1B4 PLD1 CHSY1 LTA4H ATG5 ACO2 GPX3 SUMO3 ATP2B3 BCKDHA PABPC1 NDUFA9 PRPH PEX16 THOC5 KMT2E PI4K2A ATP2A3 PRKAG2 SPR DHX36 PRPF18 TAF7 VDAC3 FZD1 SOCS1 FGF8 PRICKLE1 CPA1 IRF1 AARS1 CTSC POFUT1 ACSS1 MPV17 PCF11 MECR MMUT SCIN TRAF6 CPE NSF RFX5 PPM1B WNT6 WASF1 ADIPOR1 CBR3 CDK1 GYPC LIG1 AVP PRKDC SV2A FCAR MAP3K2 PPP2R1B POMT1 BCL2 UCK1 CLDN5 MECOM CD72 FZD7 ARG1 IL1R2 CNOT2 PSMC1 EIF4G1 CREB3L3 ADIPOR2 CYP26C1 GRK4 PTK2 DPYSL2 FGF10 UBE2Q2 RPS8 MACROH2A2 PARK7 ITPR2 ADRB1 MAPK3 XYLT2 SLC8A1 CDKN1B MAPK1 ADCY9 RPS9 DAD1 RPE65 HSPB1 IRF9 PRKACB HACL1 RASA1 NCEH1 EPAS1 SUCLA2 CSNK1G2 TM7SF2 ALAS2 SOS1 ROBO1 SFRP2 CCR4 PTPN1 GOSR2 NFKB1 CHMP7 GSTM1 GNA12 SDHC CCR5 HSD3B1 MSMO1 NCF1 RAB5B TXNL4A WNT9A ESPL1 ACACA VCAM1 SEMA6C ALDH7A1 ADCY8 PANK3 NDUFA1 PSMB5 CETN2 BAX TK2 CSF3 ASMT FECH UBE3C ACTG1 UCKL1 PPP2R5C SLC4A1 WEE1 TRPV1 RAB9A CTNNB1 IGF1R HSPA1A VTI1B ATG12 PKM ARAP1 RAB3B BCL10 RAB13 RAPGEF3 CCL24 RPS6KB2 PRSS2 DVL2 NRAS SLC37A4 WWP2 GAB1 DET1 PTPN5 PAK1 EFNA4 ATP6V1E1 NDUFS6 LDHA COLEC12 ADIPOQ EXOSC9 CCR8 NDUFB9 TLR3 INPP4A AKR1B1 ITPR3 ETV6 AKR1D1 CBLC ACVR2A COL5A3 DUSP14 NUP107 STX1A RHEB ACVR1 TAF9B CHRNE RBSN CDK4 TYR MGLL RNF125 PLCD1 ITGA9 SLC11A1 IL18RAP FGF11 UPF1 ASAP3 PYCARD MDM2 ITGB2 SOAT1 INPP1 SEC13 FGD3 SSH2 NXT1 UBE2L3 CDK6 CSF1 SLC2A4 GNB3 SGCA ABCB10 POMP ME1 GLG1 BCAS2 NFKB2 MAP3K8 TUBA4A CBS BTG3 CXCL11 GNG12 DEGS1 KIT CD81 DNASE2 GLI3 SDC1 SRSF3 CX3CL1 DUSP16 RXRG PLCB4 HSD17B1 BTK ELMO1 HS3ST3B1 YBX3 PDE8A LHCGR IL10 FOS CBL RAB22A IL4 IL2RG LAMB2 MCEE TEC LAMB1 FZD4 SCP2 ST3GAL2 CD58 RRAS SLC1A5 ATP5PD GNL3L SLC7A9 PGS1 CDO1 GSPT1 NDUFC1 TPM2 PLOD3 SH3GLB1 SPN GUCY1B1 FCER2 PGF RPL32 SUGT1 NUP153 PSD PTCH2 SH3GL3 RAC1 PRNP MC1R RNMT ARHGEF6 GALNT11 MAP3K20 CACNA1G ADCY2 PDHA1 PLA2G12A DKK4 RXRB TLN1 FMO1 GNA11 PMM2 ABCC6 PSMA4 CARS1 XPA AMD1 PGK1 MMP7 SUCLG2 HTR6 LMAN2 NPBWR2 CD1E PSEN1 DCTN2 C5 RPL4 ITGB1 GNAI1 ADRB3 CACNA1B CREBBP MAP3K11 EXO1 LIMK2 NME3 PTPN11 SEC61B SNRNP200 THBS2 RPS3 SPRY2 WASF2 PHPT1 SNRPB CKS2 PFN2 PPARD F11 STK3 POLR3F MAPK13 EPB41 CPT1C AKT1 LIPE FGF1 AKT2 ADCY4 CEBPB MBD4 CAMKK1 ADA CNTN1 SOCS2 CCNH RAD52 LSP1 CLDN7 MAGI1 KCNMA1 NUDT21 ABL1 KLK1 DNAJA2 CCND3 UBA3 BTG1 NFYB P4HB CDK5 SLC39A4 CH25H PYCR2 ARNT2 MAP2K7 ACSL5 CDC20 VPS4A TXNDC5 AFDN SMAD2 DNAJC6 IFIH1 PLOD2 ENAH PFKL ERBB3 RASGRF1 MAP2K4 EIF3I MCM3 ATP6V1A HSPA8 RIPK2 PLCE1 CSTF1 CHRNA5 CRHR1 SLC26A6 ESAM MYL2 ZYX ERCC5 MYC ABCB4 PPP1CA GUK1 INSR ATP2A1 ADRA2A SMG1 INPP5D SORT1 AKT3 COL6A6 SNRPD3 POLR1A POLR2E PABPN1 SETD2 FGF2 LAMC2 CLDN16 XYLB CADM1 CLDN4 CA2 DRD5 PTPRM ABCD3 P2RX1 H2AC6 CHRND MRC2 ELOC ACP4 RAPGEF1 ACTN1 SOD1 AADAT ABCA1 CD59 ITGB4 PPP2CA GNG3 EEF1A2 PSMA5 NFATC4 ITPR1 GSN MYBPC3 SRGAP3 ADI1 SRSF9 DGKZ FGB IMPA2 CAMK2G SNAP25 CCNA2 PSMD7 RHOA PSENEN PARD6B RPL31 SQLE MAPK8 AGPAT2 TRAF2 LRP5 RPL23 NFS1 CCL4 SEC24A ALDOA ST3GAL4 WNT10B PIK3C3 OPLAH AGL MAP2K2 THOC3 FLT1 FGA CKM SLC27A2 TNFRSF11A EIF3E CLDN6 P2RY14 EPOR AASDHPPT LTB4R LDHB MAP2K1 ALYREF IQGAP3 ATP6V0C RYR3 NDST1 ACO1 BUB1 IQSEC1 CERK FN1 PIP5K1C ABI2 DYNLL1 DNAJA1 PPP2R5D ROCK2 TGFB2 FGF13 SEMA6D SYK CTPS1 DDX5 RAB11FIP5 CNTNAP2 CD14 IL1B HPRT1 GSR PGA5 CD5 EIF4G2 THBS1 GAA CA3 CDC42 ATP2A2 CKAP4 CES2 RPS14 UROC1 CSNK2B LMBRD1 PLRG1 ELN SFRP4 GNAI3 ABCB8 TCF7L1 CCL20 NUP93 ATP5MC2 DHX38 CNGB1 SSR2 PXMP4 STX18 EIF2B3 PLB1 BDH2 GAS1 VTN SRC CD3E GMPPB PIGR RFNG ITPA SFRP1 TLR2 SPCS1 CASP3 COX6B1 PIK3CB SLC25A6 NRXN3 CLTA TBPL1 CHRNB1 KCNJ2 HSP90B1 ITGAE QPRT IMPA1 CALM1 MAPK10 GTF2E1 NEIL2 CNTFR SOCS3 CXADR FUCA1 MPZL1 NEO1 GLS CDC14B COXFA4L2 PIK3C2G BUB3 SF3B1 TARS1 SENP2 CYP4F2 CALML5 YWHAH PDIA4 LIPF WNT7A CHST3 RPS6KA2 TAF9 PAK3 PPP1CC GDF6 CLCA2 FES SIKE1 BMP2 SLAMF1 HRAS PLA2G1B SORD AGA TGM2 IARS1 LTA RPS27A NME7 GNB4 SEMA6A PPARG RPS7 PPP1R12A ATIC YKT6 PPID FZD5 PRPS2 PSME2 JUN EPB41L1 GNAO1 PAX8 TNNC2 FLNA SRSF6 RAB5A SIAH1 CCNA1 CD38 CCL5 XBP1 HTR2A ADAR POLR3K GTF2A1 CD1B PRL DYNC1LI2 SLC8A3 PDGFC GSK3B FLT3 AGRP GNGT2 EPB41L2 NUP43 PLPP1 IKBKG CTH JAK1 PDK1 BTG2 RPS16 CYB5R1 CSNK1A1 SRP68 H2BC21 SEC31A PRKCB CSF1R RPLP1 PDE6A SEMA3C ZNF274 HMGB1 CRYAB NOS2 IFNAR1 ALAD POLR2I SGO1 SDC4 NFKBIB ICAM1 MAPKAPK3 LMAN1 CBLB EIF2AK2 SEMA5A PDE6H GART DAB2 DPYS ATP5F1D RDH5 HUWE1 GPLD1 FASN PSMC2 F2R KCNJ1 TRPC1 U2AF1 PDE8B IFNAR2 CCL3 ISY1 PSMD12 SEC61A1 SERPING1 RHOBTB1 NPC1 CPT1A PRKCA MAP3K1 SULT1A1 ELAC1 RPL8 CMPK1 AXIN1 YWHAG PDHB TRIM39 ABCC3 PLCB1 EIF3D CHMP5 STK11 MSH2 TJP2 SOAT2 CCR9 NAA38 CDC23 TAT ITGAM GAPDH FGFR3 GLP1R PRKCG SLC11A2 TOP3A ATP1B2 LSM1 GTF2H3 SEC61A2 UST PPT2 CFD POLE4 FTH1 CXCL10 CCL8 ATP5F1B PAK6 VAMP2 ANAPC1 CXCR2 HNRNPU HHIP PRKAR2B SYVN1 ARRB2 MAP2K6 SELP VWF PRDX5 ACP5 MTHFD2 VEGFB COL12A1 SPRED2 MAPK8IP1 NDUFS8 MYH9 PDGFB IDE MAGI2 ADORA1 EIF3B ARPC4 CREB5 PGD CCR1 PCK2 STAT5B IL18 CDH3 PLCB3 POLB BMP4 PHKG2 FGG DPYSL5 PSD3 NFYA PSME1 PHGDH ID3 PPP3CA RAC2 PAK2 MYL6B RGS3 LDLR CXCL9 GSTA2 CCL25 KEAP1 CYP2U1 COX11 PLA2G4A FZD3 SLCO1B3 DHCR24 EPB41L3 HMGCL RAD51B FABP4 IL11RA PPIE HMBS LAMA5 B4GALT7 ANAPC5 MIF GMPR RRAS2 SEC63 MYH11 AQP4 PRMT5 UBE2J2 OLR1 CHRNA3 ELK4 SLC17A7 TYROBP ITGA2 F2 WNT5B IL6 PTTG1 EIF4E2 FGFR2 PPOX SLC9A1 UBA2 GNAQ SLC17A5 PSMA6 PCYT2 GSTA4 ARSB EPHX2 ACAA1 FYN PPIF PLA2G4B AGRN MCAT GOT1 PAK5 CAMKK2 NECTIN1 RPE ARSA ATP5ME HMGCR EDNRB COX10 EXT2 MAVS RAMP3 ULK2 CNOT9 RPL22L1 TKT AMH ECI2 SC5D CLDN3 LAMC1 SART1 SEC61G NDUFA10 FGF7 ALDH1B1 INPP5A CTBP1 SERPINE1 TNFRSF18 DCTN4 IMMP1L PTDSS1 BNIP1 MAGI3 KNG1 F10 DNAJC3 DIS3 F9 FARSA PABPC1L SLC7A7 KDR RIPK1 TGS1 APC EMD CD68 POLR3C UBE2R2 INPP4B PEX11G SETD1A CAT ACSM1 CHRNB4 RBM25 PHAX RPN1 BDNF TCF7L2 UQCRH RNASEH2A BACE1 TNFRSF1B NXF1 PIM1 DPM2

Column: pone.0161946.s012.xlsx-Gene_Ontology_Gene_Bayesian_Sco-S10_Table_List_of_all_mechanistic_genes_found_for_all_GO_categories_for_the_MAA_infected_host_condition
Caption: and MAA conditions, respectively. The GO gene DBGGA Z-Scores are provided in S9 and **S10**  List of all mechanistic genes (DBGGA |zscore| ≥ 2.24) found for all GO categories for the MAA infected host condition.(XLSX)  Click here for additional data file
Genes (2290): PTDSS2 EPB41 CPLX2 SLC25A48 PLA2G1B GMPR2 DHRS12 PLEKHG2 TMEM161B ADIPOR2 COPG2 IL21R SIPA1 ZIC5 KAT5 APEX1 LAT ST8SIA4 RAD23A ALKBH1 YIPF6 RNF19A PHF8 CYB5A ATP5F1D XDH CHGA TASP1 UBE2E3 FAM162A PKP4 RASSF6 ZP2 TRAF2 MCTS1 MCUB PSMD12 LRRN3 INA STATH PEX16 MAPKAPK5 RCN2 CDH3 ELAVL3 COX7A1 ATP6V1E1 MYO9B TRAF6 SRSF1 YME1L1 RASIP1 LMAN2 MPG HRAS USP21 PSMD10 CXCL9 PLEKHA5 MCM3 TADA2A COPS3 DDIT4L SNAI1 PRDM2 EIF2A LRP8 ARSA MMAA EHD2 GLRX2 SLC71A1 TRIM37 ANXA8L1 ACOT9 TLE5 PSMB4 BUD23 SRSF11 RABEPK SDSL OSBPL9 ARID1B BNC2 ACOX3 NENF FBXO5 MAP3K1 CAMSAP2 BDH2 ST13 CAPG PDGFRL IL1RAP SDHC TRIM27 BTBD3 ADAM15 SLC35A5 FANCC ENTPD8 CHEK1 STX3 MRPL13 CAPN6 WDR33 GLS RGS16 SMARCC1 ALPI MAPK13 FTH1 SFMBT1 PMF1 DIS3 CCDC78 FXYD5 XBP1 AP4M1 CNBP MYBPC3 ABCB8 EIF4B SOAT1 CES2 SULT4A1 ZNF326 ARHGEF12 KCTD11 MAPK1 ARPC5L NIF3L1 RBM15 RPS7 MCMBP TREM1 LAMB2 PRAF2 CXCR2 PCSK6 SIAH2 RGR PEX11G NRM EDN1 ZWILCH DVL3 PSD3 CFD PLCB3 NKIRAS2 SPTBN1 LANCL2 DCUN1D1 GSTM1 DCTPP1 UQCRC1 PDLIM7 GLRA1 CA6 TYRO3 CCPG1 RRM1 MANBA TGFBR3 CLDN7 POLE3 CEACAM6 NOS3 PLEKHG5 ALG9 GPR35 RPL9 MRPL43 LETM2 L3HYPDH LRP10 SEMA3C KIF23 POLR1F PPP4R3A SOAT2 RCBTB2 TRERF1 UQCR10 SUCLG1 OAZ1 GDF1 ACVR1 SCN5A DDX31 CNTN1 PRKCSH STX10 GAL3ST1 TIMM8A TMX1 PDPK1 HTATSF1 NFATC3 VPS72 CERS5 FSHR COG4 MYO19 G3BP2 NDC80 PABPN1 PSTPIP2 PRC1 LRRFIP1 MAPT MRPS12 HSPA8 MSTN PDE6A ZSCAN29 TRAPPC2 RAB3B MC2R SLC25A25 CD164 RNASEH1 EXOG DSN1 CNOT3 IL1B TRAF7 SLC7A8 HIPK3 DNMT3A ELP3 PAQR6 ODF1 MMP20 TMEM106B SAFB CALB2 SLC16A2 TIMP4 CTDSPL2 INS MBP CHPF FAHD2A HOXB2 NUP153 RNF10 PGAP2 TP53INP1 PPP1R3D POGLUT2 DDX47 ITPR2 MARCKS CDC42 PITPNC1 CSNK1D ADRB2 TULP2 VAMP4 TBC1D19 TCF12 TPI1 API5 BFSP1 UBQLN4 ALDH16A1 CFL2 ANGPT1 BMPER NAB2 BRWD1 ENAH SPARC LCP2 PXN VPS33B CALML4 TBC1D20 ADAMTSL4 MATR3 TENT2 CCNI ATP6V1A AVPI1 PRRX1 NDUFS2 CKAP5 GABRA3 GSN GTF2E1 PDK3 CMPK1 ABCB6 MACROH2A1 SLC19A1 PADI3 CAPRIN1 PLOD3 UBA2 RPLP2 PPM1A PPM1M HEATR1 SEC24A KCNK2 ASGR1 CRLF1 NIBAN2 AHI1 FERMT2 SERINC5 TIMP2 TRIB2 CNTRL UBASH3A CDKN1B PRDM6 RAB31 CHCHD6 SCAMP4 DHDDS EML3 MUSK F11 P2RY6 MRPL10 PTPRG PDCD6IP SOBP OCRL CD55 NMNAT2 MANEAL NAGLU DCX HDAC10 ING2 PRSS16 ATF1 MLKL XPA CD2AP DAB2IP CAPN3 COPS8 DAXX GCLM TNF GPRASP2 IFT20 MRPL32 HINFP LRRTM1 AZIN1 SEC16A HSPG2 MANF PROCR TRNAU1AP KCNN2 HFM1 PNO1 F2 STXBP5 NLRC3 CENPO UBE2E2 TTC32 ESRRA LGALS9 CNR1 AKTIP TSTD1 NTRK2 CERK ARHGEF6 PREX1 BTG1 CA5B ELL VARS1 ALX1 PLD3 RTKN NAP1L1 PLBD2 ABI2 SLC25A12 ATXN2 MYL4 AHSG PIP5K1C TEX10 CDH20 TRMT11 INSR PON2 GATA1 CYP51A1 MOB3C TWSG1 IFITM5 TFAP2A MYCBP2 B2M ACOX1 DES TRIM5 DNAJB4 ADAM12 MVP TARBP1 CTSL TAL1 CASP9 CD5L SEMA6D RIMS1 FARSA LUC7L2 MYO18A CBX1 RHEBL1 CDO1 GPSM3 INPP4A PROK2 AP2B1 TLR2 STK11IP COL6A6 FST MOCS3 MPO MATN2 SPA17 MRGPRF CD38 KDELR3 FYRD1 LPIN2 INTS6 PLA2G10 RECK ATP2A2 NSF GTF2A2 HNRNPF EAF1 TOX3 NDUFB9 KCNJ8 CDK1 TNNC1 FANCD2 EIF2B2 NTS DIP2C S100A4 CACNA1B MTSS1 ADCK5 CRYGB CADM3 PEA15 RAP1B GP5 BCL9 NR1H2 SREBF1 LRRC49 C1QC SNAP25 SMG7 TTC1 PTBP2 EED PSENEN TMEM216 RPN1 ACBD3 AFAP1L2 ATP2C2 NDUFB11 PDE6G SEMA5A GNAI3 SLC25A16 PAX6 VDAC3 RPH3A SMIM19 NAXE SOX5 PTN RABEP1 FUBP3 KANK3 PALB2 GRB10 LTBR TRIP13 DNTT EXOSC2 ZNF503 DDX39B PSMD14 EXOC8 ZNRF1 LRRC15 GMPR ATG12 RIC8A SNAPC1 STK3 ATP5MC3 CRYBB2 EML2 ZNHIT1 SLC4A2 PRSS23 ASCC1 NELFA RAMAC CRIM1 RRP9 CRYGC RFNG RAB11FIP5 ZNF189 NCOA1 UGT1A6 RPL7A F10 SNX10 FBN2 WNT10B CH25H P4HB FBLN5 RAB11FIP2 MAN2A1 FMO5 TUBE1 SPRED2 MIGA2 ADRA2B KMT5A WFIKKN2 GAL FYTTD1 FAM120B ASH1L MFN1 ACSL5 SLX1A DHRS9 MTA2 APLN MCM2 CYP26B1 NID2 ZFAND6 PSPH LOXL2 RIMKLA MRPL16 RHOBTB1 TNNT2 GYPC PCBP1 GNL3L CTCF CD59 ACTR2 SLC4A1 AP4S1 PHTF1 BCKDK LOX ZCCHC8 ST14 GALNT11 CTPS2 CDC42SE1 ID3 KRT15 EIF5A DNMBP TMEM175 DDR2 SHQ1 DZIP3 HNRNPDL PRPF39 GLRX3 HMGN2 RCVRN DAD1 RPL29 TMSB10 PARD3 AKR1B1 HOXB8 NUTF2 NDST1 SLC25A3 SPAG6 CYB5D2 H3-3B HNRNPA3 DDX46 AURKA IMMT SLC43A2 DPP8 SLC9A5 SH3BGRL3 FNBP1 PLK4 JUND RBM25 SPG7 CHST14 FMO1 PRMT9 RPL8 DHX8 METAP2 SLCO1B3 SLC25A30 CDCA8 MTREX RPE ZBTB21 CLTC DALRD3 ABCF1 ABCC5 ABCB4 POLR3D METTL15 PNPLA2 BLOC1S4 PLA2G4B GLG1 LINGO1 HPS5 GLRB TPD52 CLASP2 USP53 UPP1 EIF3K DUSP22 EIF2AK1 STAT6 STK10 SLC24A1 UBXN1 MST1 RPS26 PDE9A DYNC1LI1 GRSF1 ZIC2 PSMG2 ZNF274 UROC1 RPS6KA4 ECHDC3 RTN2 CLTB AP1B1 SASH1 SLC17A5 RND3 PRPS2 XPO1 GRB7 IPO7 SELENON TXN IL13 GLRX TCEAL9 ARAP3 TNFAIP1 RIPK2 PGAM1 PHB1 ELMO1 TUG1 CYP11A1 PPP4R2 RNASEH2C SLC16A13 PLEKHH2 UNC45B HNRNPM NEO1 VIT CORO1A NSL1 COX7B TACC1 AGTR2 ELOC SMN1 DAP SUOX FBXO9 FOXRED1 MED21 LUC7L SGTA LDB3 ALCAM IER3 MRPL18 NPM1 CDC37 CUL4A ITPKB COX4I1 UBE2R2 RPS16 NCAPH2 STK32C HHIP NMRAL1 PREP SSH1 CNN2 RPAP1 TRMT13 SLC29A3 RARRES1 PDE2A AACS ABCC9 BCAN ATP5PB SETD2 LMX1A MTCH1 HSPA14 RIOK2 DBNL CRYBA2 MAP2K4 SLC25A21 TRPM6 PINX1 ZMYM2 RMI2 FH DPM2 FBXL2 ADH6 CNPY2 CPNE1 SNAPIN PLA2G15 IFT52 TWIST1 RHOD RPLP1 ITGA3 KLHL17 VCP TGFB2 SCG3 GPRC5C TK1 ITGB3 HIGD2A TRHR LPAR4 BLK G6PD MEPCE MAP4K5 PANX1 TAP1 GPR27 NELFB STOML2 HNRNPD AFDN NME6 PFKFB3 AP1S2 ZFX USP15 BMP7 RPS13 HDAC9 PTPMT1 IKZF4 MED1 CNMD SLC6A2 DNAJC9 ADAM2 KCNH2 SMPX MEF2B CCNDBP1 DNASE2 GSTZ1 CLCN4 TRIM28 MEOX2 RPL6 SART1 GLB1L NDOR1 DYNLRB1 PKIG GAS2L1 MTX1 NUDCD2 HTR6 AIF1L PPP2CA TNP2 NDUFAB1 GNA12 ORC4 MICAL3 CCNQ SLC6A9 RAPGEF3 MUS81 PAK5 AFP GADD45G GCGR INF2 MIF4GD CRABP1 UBE2D4 C1QTNF3 CHSY1 PSMA6 NRBP2 CYB5R2 MYO1B FOXJ3 FXYD6 PRKAR1A OSBPL8 DPYSL5 SLCO4A1 PARK7 CCT8 HSBP1 ACTL6A LDHA TSFM YPEL1 PDE8B SLC33A2 EEF1A1 ALDH1L1 SCARF2 PPM1K CDC42EP1 CAND2 SMYD3 MAGI2 DEAF1 POLH HACL1 TOLLIP TIMM13 TTF2 PPP3CA NCOR2 RAB22A ZP4 ZDHHC2 STX1A UPP2 CELF1 PDPR LALBA CBFA2T3 HAPLN3 RPGRIP1 LZTFL1 MARF1 FOXO4 TAF15 STK17B TMED6 GAS7 LAT2 HIF1AN MARK4 FKBP1A ANLN DYNLT1 DRD1 SIGIRR MAPK14 ALDOC THOC5 DLX2 ACTR3 NUCLEOLIN WIPI1 KCNMA1 THBS2 MLST8 MAT2A KIF16B CHRNB4 DDX5 MAPKAPK3 PROKR1 PCBD1 GPC2 SGK2 NPEPPS PPP1CC ALDH1A3 RPL37A DHX38 IL18RAP NDUFA6 RBM45 ITGB2 ZNF217 LAMTOR1 PLA2G7 BNIP1 TLN2 CD109 CELA2A CCIN DBNDD2 DNAJC24 MRPS35 ESRP2 PTK2 SDHAF2 CD99L2 CAPN13 CYB561D2 DLC1 SETD3 ACTC1 HSD17B12 RHBDF1 IGFBP6 CD72 NMD3 CABP4 CCNY ABL1 MAPKAP1 UBE2N TGFBR1 CACNB2 GJA4 ACBD4 PPARA DCAF10 LY96 SLC10A5 XK MCTP2 MYOM2 PTRH2 CDK5RAP1 CHCHD7 TTC8 UBD GSTA5 BIVM PCGF2 SPRY2 RBBP6 RAC2 FGB TNKS2 RSPO1 ATP5F1B FGF10 GNGT1 CCNC EPB41L3 PRXL2A ATP6V0E1 PGA3 USE1 ACTA1 F13A1 MSMO1 CDK6 TYR SNTB1 SLC23A2 MRPL42 HSPA9 ERCC6 CUTA FGF1 CYLC2 EPYC HNRNPU RADIL DTL IREB2 APC CSNK1G3 PIGP KERA FITM1 HEG1 HDAC5 IQGAP3 SMG1 SFXN4 SNX1 IKBKB PPTC7 PDZRN3 USP40 TMEM37 PRP4K IMMP1L PGD HSPB2 TMEM107 RAB4A PBK EEF1G TBPL1 CD81 TADA1 DCTN4 SPG11 CLN8 L3MBTL2 LSS S100G TOP2B RPL18 WDR82 RNF14 CSRP2 NDUFS4 OXA1L PLS3 GLE1 PNPLA8 ANKRD13B MLLT1 TYW2 GGA2 BTBD1 SNX27 RAB9A TRUB1 ATP1B2 MAK16 LUC7L3 SMS PPIB BBX FMO3 AQP4 ARHGDIB MRPS31 DAB2 TCP11L1 PSMB5 SF3B5 FUBP1 FDX2 PLPP5 MED15 POLR1D ITPR1 CIDEB CASQ2 AKT2 CREB3L3 PLRG1 SALL2 ARAP2 MAT1A APTX HIP1R LTA4H APOC2 ABCD3 YWHAB ALB SLC26A11 FUT8 ILF2 FRRS1L IGFBP1 CIB2 ZNF423 SOX13 STAU1 USP34 TK2 FKBP7 POMGNT1 NME3 MGST3 SOSTDC1 NOLC1 LNX1 NCBP1 MAP2K7 ATF2 GJB2 TAF9 ALAS2 EMP2 MBD4 ASPA DCAKD ODF2 ERBB4 SEC63 IL17RB GPM6B ABHD4 SEC61A2 CYB5R4 FBXW11 KDR SORBS2 LSM4 EIF4A3 DPYS NEDD8 PPP1R12A ROGDI HMX2 TRIM72 SF1 TRIM24 SNRPB PSAT1 NPY2R SOX15 FOXP1 MEIS2 ASB12 SLC25A1 SLC7A6OS GNG3 ASXL2 APOD PGR NEFL MLLT11 CBLN4 PTMA GSK3B RBMX DSC3 TMEM150A ZNF638 SON MRPL11 ITM2B UPK1A C10orf88 MED28 RUNX1 PROKR2 FCF1 TUBB6 DIO2 ATOH8 CHST7 SETD1A ZNF593 TTC5 PPID PPP6C PGAM5 PRMT6 ATP6V0C MIB1 PLCB4 TEC ENOPH1 ESM1 DCTN6 ABRAXAS2 RAB3GAP2 PF4 HOOK1 CD1B DENR TFAM NXNL2 VLDLR BRD2 RPL4 RMDN3 STK39 ANTXR2 AHSP MDFIC FBXO40 UQCR11 AMZ2 GCK KDM2B CCDC141 MAPK9 ICA1 TRDN PPP2CB LECT2 ZNF687 LRRFIP2 TGIF2 GABRA4 SMAP2 MECP2 SC5D NUP93 TOP1 TBX2 RHNO1 RAD51B TTYH1 ZNF711 FAM89B FKBP9 TIMM17B SRSF2 OIT3 DCTN2 CENPF UBB DGKZ UBE2L6 RPL10 PCSK2 PPP6R2 RGS3 SNX3 RABGGTA SH2D4A PTPA ANGPT4 CHRNA1 TTC3 NAP1L4 MCM7 IKBKG CTSC RABL2B PSME2 SCAF1 RPS11 CRISPLD2 BLCAP USP46 TSPAN6 SGF29 PDHA1 PCSK1 PTGES3 PI4K2A PLXDC1 E2F4 TCEAL1 MTERF2 JAK1 SRXN1 YTHDC1 TTPA CTSD CYP4F2 AHR DDX39A KCNB2 SSR3 FDPS PNCK JAGN1 CFDP1 OLR1 TIMM23 SERP1 UGP2 NDUFB2 CD14 CTXN1 YBX3 DCHS1 SNRNP48 ETS1 CD37 POLA2 CCNK CA12 MTUS1 PLCL2 MARCKSL1 AXIN2 CCNH YIPF5 MB KLK10 CSRP1 BAHCC1 CNGA1 IVD FBN1 CAMK1G F5 DNASE1 HSD11B1L MYF5 GFRA2 SULT1A1 TSPAN12 TNFAIP2 HDGFL2 SAA4 ARHGAP23 NHEJ1 HGSNAT ELOVL1 GSS MYL1 UBE2H SMARCD1 BBS9 DAZAP2 SRSF6 CNNM4 GPR153 HMGB1 MRPL24 AGPAT2 CEP85L CAPRIN2 MARCO RNF181 MED22 RPP30 RTN4IP1 MAN2B1 MYL11 DTD1 SNX6 EDF1 HAPLN1 NR2C1 COPS5 AGRN TLR3 ABITRAM ZNF207 UFM1 UBE3C SUPT3H IFT88 MRPL19 ASPN VPS16 PFN1 SCAND1 MOSPD2 SEPHS2 RIMS4 CLTA ASNSD1 VGLL1 SDAD1 TFDP1 CLASRP NR2C2AP CDC50B CIRBP UGDH TAF7 HACD3 SHANK2 SMAD2 MYOZ3 GGA1 ANP32A FHL1 CNN3 CNTROB CCKBR DRD2 CASP4 TMEM158 FRY INHBB DHRS4 SRL CPT2 BMP4 SLC26A4 GNAQ USO1 ZFP91 TBCE MMP28 CRYBA1 SYNRG PDF VPS54 XYLT1 S100A12 KDM4B BCL6B MMD BCS1L LAGE3 CBX5 EXOC3L4 SLC25A29 TANC1 ANKH PCNP CSN3 TCF7L2 TSPOAP1 POC1B EIF3I BEST2 ANXA1 RAB15 XIRP2 GM2A CNOT2 KLF4 NTN4 SOD1 LZIC AGTPBP1 CXXC4 RAB30 TCOF1 FXYD1 SPOP EIF4EBP2 SDC4 BLOC1S2 CREBZF BMP15 SUGP2 EZR CLK2 AGRP NR4A2 SERPINB8 SESN2 BTN3A2 GSTA4 ZDHHC4 GGT7 LYNX1 PCDHB14 MTMR11 CANX WARS2 MAN1C1 SVOP ATP5MC2 DIABLO TXNDC5 STXBP1 KLHL24 DNAJC10 EID1 UBA1 FKBP14 COX7A2 EML4 CNTN5 DECR1 DYNC2I1 SERF1A STRA6 SLC25A13 SSBP3 CRYBB1 OPN1SW CDK10 HPD POLR3A GPR37 FUT9 CEBPG YWHAE SNX24 NDUFAF3 NUAK1 PLAGL1 DNAJA2 SFT2D1 PPP1R26 SKI DNAJC6 EGR4 TPX2 SYS1 ACP6 BCL7B MCC STK24 SMTNL1 DDB2 RIDA ACTB NSMCE2 SLC61A1 CHAF1A MYH10 WIPF1 MX2 IMPDH1 PRPH ANXA4 IL4R FSCN2 ARHGAP35 AMD1 CD163 SLC2A4 RDH11 CDCA7 RBBP7 RPL14 HSF1 MPPE1 MAP3K3 HMOX2 LPIN1 PKIB HNRNPR KRT18 PPP4C PIGQ P2RX5 ENKUR ABHD10 HAVCR1 OPTN PHETA1 MAGI1 CHODL FBLN2 IMMP2L TRIM38 SPSB3 DYRK3 ASMT FGD2 RAB5A DNAJB11 VWF TPBG SLC37A4 SLC1A6 CAST RP1 INO80C TTLL1 PRKAR1B TFB2M FANCL MUC12 KDM3B TCTN1 PGA5 CNPPD1 SDCCAG8 HMGN3 ZNF77 TNFAIP8 DNAJC21 EIF3L TNIK HPRT1 WASHC3 CA9 NEK2 SRP68 SLC4A11 TIMM9 KIF19 NRN1 CFP VMA22 EGFR TLK1 SOX6 FCAR SLN PRDX3 PCIF1 ANK2 LCK STMN3 G2E3 NNAT S100A13 COMMD6 UFC1 FTCD OXSM WDSUB1 SLC16A6 FYN RUVBL2 RRAGA ADRB1 IL5 ACSS1 SBSPON POMP SLC6A4 VMO1 GGPS1 DOCK6 SFRP5 FECH KPTN TNFRSF19 EPHA4 GTF2A1 ENDOV CYB5R1 ADAM28 APOC4 PCK1 MIPEP MAP3K20 IBSP CENPI RPS12 PCK2 EIF2S3 ARHGEF25 COCH TMEM214 TAF2 RMC1 UACA FBXL3 SLC25A26 CHD1L COX14 OSBPL6 TUBA1A PAN2 VPS4A CASK TBX18 PSAP MRPL54 USP2 NAA38 HINT1 STX7 CRYM RBM5 ATCAY ESAM CERT1 RAP1GDS1 RBKS RALBP1 SPATA24 SLC8A3 NFYA APH1A CDKN2AIP PIK3CA NCEH1 SF3B3 PHAX TFRC HMGN1 PTER GUCA1B NAPG RDH13 ANKRD11 AKIP1 IL16 DGUOK ITGA2B MRM2 RPL13A ARR3 NR2F2 RPUSD3 COQ8B P3H2 PAK3 ISY1 CABP5 SEC61A1 SEC61B BTRC CNTFR ABCC10 SRSF9 OSBP2 BRK1 RERG PDSS1 NQO1 GCDH SOCS2 ANKRD13A YWHAZ ST8SIA1 ARHGAP27 SPCS2 KAT6A RPS6KA2 GORASP2 EDC4 GALK1 MCM5 OPLAH MRPL17 MYO5B ZFP37 CYP20A1 H1-10 SPICE1 PUM2 MBD5 EIF4E2 CHRNB1 KLHL21 ANAPC1 PDCD7 TTC17 FBXL7 PTPN23 DACH2 BPGM YKT6 MRPL9 MAP6 NFIC P2RY2 NAV3 NUP160 TJP2 CINP AGO2 AMTN AMOT GXYLT2 TMEM168 PRKD2 AIMP2 DMTF1 NONO PAIP1 PHF21A CTNNBL1 LIM2 PRKDC AQP11 FAM76B FBXO32 FIS1 PHPT1 JMJD6 HRG VRK3 MMADHC RPS14 HAUS4 NDUFA9 HEY1 RTF1 MRPL58 LPCAT1 PPP2R5E ACP5 PRUNE2 IMPG1 CORO1B SFRP4 ALDH4A1 ACR CDH22 HK3 AMACR UBA3 PTRHD1 LZTR1 CFL1 BNIP3 TACC2 RBBP5 GPLD1 PLCD1 MYLK2 ARL15 SLAMF1 BAX NME7 TFPI MPZL2 TBC1D13 BBS2 UBIAD1 TMEM18 PRM1 ENC1 ADPGK S100A9 NRBP1 CPE CEBPA PLA2G4A SARNP CAP2 UBE3A CSNK2B KRTDAP PGRMC1 HPX AGAP3 SUMF1 CADM4 ZRANB2 MUC1 KLC2 FGD6 FADS1 KCNA4 FLNA TRPC4AP RPN2 PEX19 LCMT1 AKT3 SSR2 REC8 UNC5C PHACTR4 SRRT CITED2 CDH26 PPP3R1 PIK3R2 STMN2 CNKSR1 CDK17 SYNJ2BP ARSL EVC SLC1A5 TUBGCP6 MTMR9 PC ETHE1 RHOA DGKH RGN NFATC1 CYP27C1 PNPT1 FXYD3 RAB32 SOCS1 ID4 ESS2 AFAP1 RBM4B ABHD12 PVALB SH3GLB1 ADM KYAT3 FBXO3 UMOD GLB1 MMP7 SLC41A3 LIPF SLC26A6 TPRA1 SRF PIP5K1A TSPYL2 KLF1 KRTCAP2 JOSD1 GTF2F2 FBLIM1 HMGA2 TRAM1 LRBA DDX17 ABCF2 FABP1 FUS PTPRS SLC5A10 RAB35 COL23A1 NUDT2 DMTN ADAM9 ANKRD10 GNAO1 PRMT5 ACACA AGMAT CITED1 CPT1C GATAD2B NCF4 PRSS2 SFRP2 NCAN GNA11 RTTN CALR LY9 HBE1 TSC22D2 C4BPB VPS4B INPP1 OPTC HERC2 H2BC21 NEFM SPON1 TWIST2 TTYH2 SNX29 ALKBH4 RCN3 SAP30 TRAK2 KAT2B STXBP4 PLXNA3 GPR132 H2AX BANP IL10 MFSD6 MEIS1 EIF3E RNF19B STRADA IFT74 EFHD2 NFYC CDK3 ASB2 PHC2 FOXA1 ARHGEF1 PLP2 PTPN2 CAPZA1 NR2F6 OXTR TNFAIP6 AKR1D1 EPAS1 PPP1R15B RPL27 ARL3 EDA MRPL23 FCGR1A E2F6 ATIC TPM2 ROBO1 PPM1B SERTAD1 KCNC4 SRGAP3 GRPEL1 PGRMC2 MAP1B LMO1 COL2A1 DLL1 RPS27A FBXO17 SNRPB2 CCL24 NAIF1 EBAG9 CDK4 CPEB2 KLHL13 RBM10 FEM1C USP28 UHRF2 TMED9 E2F1 ALG14 CASP7 RNF126 USP27X TSHR ISYNA1 CCT6A PACS1 NDUFA11 ADGRF5 P4HA3 ADIPOQ NOVA2 D2HGDH TP53RK MYL2 SYNPO2 B3GALT2 HSP90B1 THSD4 ALAD BORA HNMT AGPAT3 MC4R AP3S1 CAMK2A TOE1 EIF4H TAF9B CIAO1 SOX18 NECTIN1 PIP4K2A PPL ESYT2 ZC3H7B NDN BOC PITPNB BUB3 CAT KHK TFB1M OSGEPL1 STX2 IFIH1 TFG PLK1 FOXK2 ALKBH5 ARHGAP17 IPO13 PSD IFI35 PEMT STIM1 RASD1 GSTM3 SYVN1 UPF1 ZMYM4 SCP2 IL6 ELL2 USP48 MIA2 HGS PCDH7 EGFL8 RAMP3 CCND2 IDO2 PTPN3 ALDH7A1 PDE6H LPAR5 NUP35 SAE1 MTTP MDM4 MTX2 HMGA1 PITPNM1 PKM PHF6 TMEM143 ESRP1 TNRC6B BCAS3 SLC5A2 MSRB3 SHISA5 AAGAB SLC6A15 KCNJ2 PPP1R8 TM2D1 PIK3C3 WDR7 ARFRP1 SULF2 ENO1 MRPS30 PSMD1 RPS9 EEF2 DZIP1 SUMO1 ARG1 APOA2 RPP14 ERC1 NDUFA13 AXL CACNA1G GPR18 NDUFS8 P2RY14 CSRNP2 PMM2 EXOC2 EMC7 FBN3 RFFL EPC1 DDX28 STK26 DDIT4 SH3BGRL AKAP3 TRAPPC5 GSR CYP1B1 NUP107 TLE1 CHRNG PLK2 CLK3 RHOBTB3 PRPS1L1 AMFR PIGU B4GALT7 UNC119 ENSA PUS1 DLG1 PPARG IHH SELENOS PTGES CHMP7 CYP19A1 LRP2 RNPS1 IL4 DIMT1 HNRNPH2 ARF5 TRPM8 BCAP31 GHRL LRIG2 BCL6 SBF1 CNIH4 GDF6 ORC6 ARF3 PRKCZ MYL6B H2AZ2 MAST1 MYO9A SPAST TBC1D4 SCAMP5 DOCK10 IGF2BP1 LIMCH1 GNGT2 POU1F1 CWC27 SYNPO HSD3B1 ATRN ITGB5 FMNL3 NDUFA10 LMO2 ERCC8 PRKCE IL17A PTDSS1 FAM107A NAP1L5 CYB5D1 PHACTR3 UBE2I OOEP NSUN2 SULT1E1 ARHGAP10 MCAM JCAD SDF2 PDE6C FBXL20 CD5 MZF1 ARHGEF19 HAUS5 RAB33A BTC KNG1 CD9 IFRD1 AICDA SMOX NPAS3 PCSK1N PDXDC1 FOXB1 MTMR6 BGN TBL1XR1 SNRNP40 MACROH2A2 MRPL34 SNRPC MGLL IL18 RPS3A SOX4 CEP350 DCAF8 GOLGA5 OPCML TRPV1 PALM RXRG INTS12 RPS2 PCBP3 HNRNPC MRPL27 SMC5 MSH2 MRPS26 IRF3 SP2 NDUFB8 TCEA1 SMYD1 MEMO1 TAF1A QDPR KCTD2 NOP53 ARPC2 MCEE MYCBP MYOC TNFRSF11A

Column: pone.0161946.s014.xlsx-arcFileMAP_MAA_TJ-Unnamed_2
Caption: immune response. Model interrogation results for pathways listed on Table 3 are provided in **S12 Table**  Model interrogation results for pathways listed in Table 3.(XLSX)  Click here for additional data file
Genes (412): HSPA8 CNR1 SLC8A3 SEC13 SV2A XBP1 TRIP6 TUBB DVL3 PRKCZ CYBA KDR STAT5B CREBBP CD14 CCL20 PSMA7 SOCS3 SSR2 EGFR DLL1 PLCB3 CD58 LEPR CNTN1 IGF1 CAMK2D RFX5 NEO1 PAK2 PDGFB IL12B FGD3 PIK3R5 SAR1B EFNA5 ITGA9 MAVS LPAR4 SERPINA5 PIAS1 EDNRB MYL12A STAT1 STK11 SIL1 DRD5 RIGI ACTB ROCK2 NR3C2 TNFAIP3 FGB PRKAA2 SOCS5 RAB11B OCRL LAT FGFR2 SYK CCL3 RAB5C CALM1 FLNA VWF POLR3D APH1A VCL GSK3B SEMA6D PLPP1 SYVN1 SLIT2 AGTR2 SRC CPT1A NRXN3 CRKL MAP2K6 NPY2R TGFB1 PPP3CA AMH SPN RELB CREB3L3 ID3 NOG TNF VDAC1 CBLC STAT3 BLNK BAIAP2 PLD1 PPARA ITPR2 VAMP2 WASF2 LCK GNG12 COL6A1 MYLK PRKCB CSF1 PGR PYCARD PIK3CB PTPN6 HTR6 GNAI3 SSR1 ATG5 ADORA1 DNAJC10 KNG1 SDC1 CDC25C ITGB2 TCF7L1 SLC25A6 RPS6KB2 GNA12 IGFBP3 SELP CLDN1 CTNNA1 EDA SCIN LAMA5 HTR2A HRAS PI4K2A NFKBIA SERPINE1 FZD5 TFPI CLDN4 EFNA1 SERPING1 POMC SEC61A2 S1PR1 BAX TP53 RAC1 GP5 LCP2 F11R PIN1 GUCY1B1 CCKBR GRB2 PRKX PRKACB RAPGEF3 RPN2 PRKCD C3 CCL5 RAC2 PAK1 JAM3 AMFR HRH1 ARHGAP5 SFN THBS3 MAPK14 CAPN1 OPRD1 PSMD1 MAP2K2 DAPP1 RAD23A PTK2 SERPINA1 F2R ARPC5L MARCKSL1 IL1A ACTG1 SEC31A RFNG WASF1 TNFRSF11A SPRED2 ARHGEF6 CSNK2B CBLB GLP1R RAB7B EPHA5 COMP LTB4R ADIPOR1 ARRB1 CLDN6 BTK PPID TJP1 RYR3 SMAD2 CRYAB MYH14 IL5 NECTIN4 TGFB2 GLRA1 C4A UBQLN4 CAMK2A CFD MAPKAPK3 RAC3 ABCC6 PPP1CC FCGR1A ADRB1 CBL IFNB1 PVR IL1R2 PLA2G12A SIRPA MYD88 PLCD1 UBXN6 ITGB7 PLCB4 RIPK1 ITPKB SEC61G TUBA1A UNC5C SUGT1 HYOU1 A2M IKBKG INPP4A VCAM1 JUN ARF6 SESN1 ADCY5 TGFBR2 PFN2 CD1E CCR1 SOCS1 DYNC1LI1 JAK3 MRC1 SOS1 NFATC4 ATP2A1 PLCG1 ACTN1 VTI1B SNAP25 NRAS CXCR4 FSHB RELA PPP2R1A PRKCSH CLDN3 PARVA FOS RHOD ASAP3 SELENOS TNNC1 STX2 NECTIN2 PRKAG2 RIPK2 MC1R CHRNB1 GIT1 ROBO1 PLCB1 APC CACNA1B ADCY2 MAP3K1 INPP4B IFNAR1 PPP1R12A RXRG PIP5K1A FST LIMK2 IFNGR2 SSH2 STX6 ARHGEF12 C4BPB EFNA4 CXCR2 SELL CLDN2 IRF3 CDC42 NFYA GNAI1 CNTN2 THBS1 CX3CL1 INPP5A CD38 AKT3 PDE1A CPT1B DGKZ ACSL5 IRF7 CDK4 TRAF2 CSF1R PRSS2 JAG1 ULK2 ABI2 CUL1 TLR3 PDGFD RHEB PCK1 MAPK3 MAP3K8 EPB41L3 NECTIN3 CAMKK1 RAB5A CD4 PLXNB2 SEC61A1 LPAR1 SEMA3C TXNDC5 PRKG1 PIK3R1 VAMP4 ITGA2 DYNC1LI2 AGRN SSR3 DYNC1I2 STAT6 PIK3R2 TAP1 MAP2K4 DCTN2 GNA11 PLCE1 ITGB1 ADIPOR2 CCL2 IFNLR1 GNAO1 RAP1B PLXNA2 CXCL12 HSP90AB1 SEC63 NPBWR2 ACTN3 NOTCH1 MAPK10 IL7 LHB MYO10 PARD3 CNTNAP2 MAGI3 EIF4E2 DRD1 INHBB SOCS2 CXCL13 NECTIN1 MDM4 ERBB3 SEC23A VEGFC TCF7L2 CAMKK2 TLN2 MYL2 CCND2 TEC NCF4 F2 ARHGEF7 RPS6KA2 PSME2 CTNNB1 EPB41L1 GLS ZYX AKT2 MAPK12 COL6A6 CLDN7 F12 GNAQ RRAS2 MC4R P2RX1 JAK1 MAN1C1
